Paper: PMC4448473
Source: Rummagene, which extracts columns of genes from supplementary tables. Genes are given as human symbols even where the study used another organism, and not in the table's order.

Column: tca0006-0070-sd1.xlsx-miRNA-target-drug_of_SCLC-Gene_Symbol
Genes (63): ABL1, ACVR1B, BCAT1, BCL2, BMP1, CACNA1C, CCKBR, CD40, CES1, CHUK, COL13A1, CXCL8, CXCR4, CYP1A1, CYP1B1, CYP51A1, DAPK1, EDNRA, F2, GLUL, GRIA1, GRIN2A, HRH1, HTR1B, ICAM1, IGF1R, IGF2, IKBKE, IMPDH1, ITGB3, KCNMA1, KIT, KLK1, LTB, MAOA, MAP2K1, MAPK12, MET, MMP3, NFKB1, NR3C1, NR3C2, ODC1, PDE3A, PLK1, PPARA, PPARG, PPAT, PSMD2, PTGS2, RET, RPS6KA5, SERPINE1, SIGMAR1, STAT1, TXNRD1, UGT2B15, UGT2B17, UGT2B28, UMPS, VDR, VEGFA, YES1

Column: tca0006-0070-sd1.xlsx-miRNA-target-drug_of_NSCLC-Gene_Symbol
Genes (44): ACVR1B, BCL2, CACNA1C, CD40, CHD1, CHUK, COL13A1, CSK, CXCL12, CXCL8, CXCR4, CYP1B1, EDNRA, EPHA2, F2, FDPS, HDAC6, ICAM1, IGF1R, IGF2, IL6, ITGB3, KIT, KLK1, LTB, MET, NFKB1, NFKB2, NR3C1, NR3C2, PLK1, PPARG, PRKAB1, PRKD1, PRKDC, PSMD2, PTGS2, PTK2, RET, SEC11A, SERPINE1, SIGMAR1, VEGFA, YES1
